Source: Rummagene, which extracts columns of genes from supplementary tables. Genes are given as human symbols even where the study used another organism, and not in the table's order.

Genes (6): AKT3 EZH2 FGFR3 PIK3CA PIK3R2 PTEN
Column: v1.xml-Table_2-Gene

Genes (11): ACTB ACTG1 ARX DYNC1H1 KIF2A PAFAH1B1 RELN TUBA1A TUBB2B TUBG1 VLDLR
Column: v1.xml-Table_3-Gene

Genes (19): CHD7 DYNC1H1 FH GPSM2 KIF5C KIFBP NDE1 NSDHL OCLN PAX6 RAB18 RAB3GAP1 RAB3GAP2 TUBA1A TUBA8 TUBB TUBB2B TUBB3 WDR62
Column: v1.xml-Table_4-Gene

Paper: PMC5548104
